Paper: PMC10030977
Source: Rummagene, which extracts columns of genes from supplementary tables. Genes are given as human symbols even where the study used another organism, and not in the table's order.

Column: 41420_2023_1380_MOESM2_ESM.xlsx-Table4-KEGG_Enrichment-Unnamed_2
Caption: The study was reviewed and approved by the Ethics Committee of our institution (No. 20**1**)  Supplementary Table
Genes (136): ADPGK, ANXA3, BIRC5, IL1RAP, BNIP3, TYW5, DCAF10, ACAD10, TOPBP1, VIM, RGS3, FKBP11, CENPE, BRAF, RAB4B, KCTD9, S100A9, RTEL1, DOLPP1, FTH1, PEDS1, IRF1, CGN, CPS1, HEG1, APC, RAB3A, RIN1, ERO1B, ARL5B, ERAP2, ANKIB1, TRIR, MLX, NTAQ1, VMA22, CNTRL, ALKBH2, CLU, CENPB, SMOC1, WDR91, SLC1A5, NDUFAF6, ANKRD50, RAPH1, TGIF1, TRAF3, CALB2, SP2, MAGI3, SRPK2, PJA2, ARHGEF39, SESN2, SDCBP, SP110, GPRC5A, ARHGEF10, HAUS1, CNTN2, CFL1, RALB, GCC2, FADS3, TOMM20, AIM2, POLN, CORO1A, CISD1, EIF2AK3, DNAJC1, CTH, OASL, CYP1B1, CCNT1, STARD7, LARP6, CDK6, ALG5, FADS1, CTDSPL2, NUMBL, SPAG1, ITGB6, EIF4EBP1, DGLUCY, RND3, TWNK, RAP2B, TAF5, KIAA0319L, TAF6, QPCT, RDH16, XXYLT1, TSPYL1, FTL, LIMK2, SGK3, BRMS1, DPYD, NAV1, CHMP7, IREB2, ATXN7L3, KCNAB2, PAM, WDR24, SNAP47, RAP1A, BCOR, TAGLN, TBC1D10A, VDAC3, CBR4, IRS1, ANKRD52, LAMB3, ZNF644, KANK1, S100A7, CABIN1, MGRN1, DUS3L, FRMD4A, RRP1, MED6, CAMKK2, DNAJA4, KIAA0825, CBLB, YEATS2, ITM2B, TAPBP, KLF3
